Paper: PMC11183126
Gene lists read by software from the paper's tables and supplementary files (Rummagene). Names were converted to human gene symbols, whatever the organism studied; row order is not kept.

Column: 41368_2024_310_MOESM2_ESM.xlsx-Table_S2-Unnamed_4
Genes (20): ALDH1L1 ALPG ADSL AGXT ARL2 ADI1 PHGDH AQP9 AASDHPPT ADK AK5 CAD FOLR1 DHFR ACP3 CDA AADAT ABCC11 ADA ATIC

Column: 41368_2024_310_MOESM2_ESM.xlsx-Table_S2-Unnamed_5
Genes (25): CMPK1 ATIC MAPDA AMT AASDHPPT AASS ARL2BP ADCY1 ABCC4 FOLR2 ALPI APRT ADSS1 PSAT1 DCK AICDA AHCY ALDH1L2 AGXT2 ADK DERA ADA DHFR SLC19A2 APIP

Column: 41368_2024_310_MOESM2_ESM.xlsx-Table_S2-Unnamed_6
Genes (31): LRP2 CPS1 PSPH HPRT1 CAD SLC19A3 ABCC5 DHFR2 CBS BHMT ADI1 DGUOK AHCYL1 ALPL SLC25A4 PUDP FOLR3 AK3 ADA2 ADK ADCY10 ENOPH1 AASS FOLR1 GART ATIC APRT ADSS2 DHFR AMPD1 AMT

Column: 41368_2024_310_MOESM2_ESM.xlsx-Table_S2-Unnamed_7
Genes (29): MTAP ADCY2 SERINC1 BHMT2 FOLR2 ADI1 AMPD2 APIP ATIC AHCYL2 DHFR2 DHODH GOT1 SLC22A1 LRP2 MAPDA BAAT ABCC6 AMPD1 PAICS ALPP DPYD SLC25A5 GMPS TK1 CDA DHFR AK5 SLC19A1

Column: 41368_2024_310_MOESM2_ESM.xlsx-Table_S2-Unnamed_8
Genes (32): AMD1 ABCD1 PRTFDC1 GART FTCD AMPD3 SLC19A1 DPYD SLC46A1 ASNS FOLR2 AMPD2 PFAS ENOPH1 SLC25A6 TK2 MRI1 ADK CTH HPRT1 SLC25A32 MTOR DHFR CBS ADSS1 ADCY3 FOLR3 SLC22A2 FPGS CMPK1 DHFR2 SERINC2

Column: 41368_2024_310_MOESM2_ESM.xlsx-Table_S2-Unnamed_9
Genes (31): SERINC3 ALDH6A1 APRT FTCD ADSS2 ADCY4 ASNSD1 FPGS TYMP GART GDA CALHM1 FOLR1 AHCY SLC46A1 PPAT SLC19A2 MTAP DTYMK GCH1 SLC25A19 GNMT CMPK2 APIP PAICS SLC28A1 DHFR AMPD3 GMPS MRI1 UMPS

Column: 41368_2024_310_MOESM2_ESM.xlsx-Table_S2-Unnamed_10
Genes (29): GMPR GCH1 ALDH7A1 PPAT BHMT FTCDNL1 CALHM3 SERINC4 FOLR2 ADCY5 FOLR1 SLC28A2 SLC25A33 APRT MAT1A UCK1 CDO1 HPRT1 FTCD TK1 SLC25A32 MTAP AK3 DHFR2 MTFMT MTHFD1 CPS1 IMPDH1 APOBEC1

Column: 41368_2024_310_MOESM2_ESM.xlsx-Table_S2-Unnamed_11
Genes (27): FPGS GMPR2 APOBEC2 CD47 GGH SERINC5 AK4 ADCY6 GNMT MTHFD1 DCK IMPDH2 CTPS1 MTHFD1L PRPS1 APIP SLC28A3 BHMT2 GART MRI1 CSAD SLC25A36 CBS DHFR SLC46A1 FOLR2 UCK2

Column: 41368_2024_310_MOESM2_ESM.xlsx-Table_S2-Unnamed_12
Genes (27): DGUOK MTHFD2 MTHFD1L ASNS MTHFD1 LHPP GGT1 CR1 UCKL1 SLC28A1 AMD1 CDO1 SHMT1 SLC29A1 GCH1 FPGS CTH MSRA SRR GMPS CTPS2 APOBEC3A MTHFD2L ENOPH1 MTHFS PTS ADCY7

Column: 41368_2024_310_MOESM2_ESM.xlsx-Table_S2-Unnamed_13
Genes (26): SLC29A2 SLC19A1 DCK HPRT1 APRT SLC28A2 DAO GOT1 ADCY8 MTAP GJA1 ASNSD1 MTHFD1 MTHFD2 CTH FTCD MTHFD1L MTHFR PAICS UPP1 APOBEC3B MTHFS GMPR MTHFD2L SHMT2 QDPR

Column: 41368_2024_310_MOESM2_ESM.xlsx-Table_S2-Unnamed_14
Genes (25): GOT1L1 MTHFD2L ASPA DCTD GART SLC28A3 ADCY9 UPP2 CARD11 DNMT1 SLC46A1 PHGDH MTHFR MTHFD1 SLC17A9 GMPR2 SPR SLC29A3 MTR DHFR PFAS MTHFD1L MTHFD2 APOBEC3C KDM1A

Column: 41368_2024_310_MOESM2_ESM.xlsx-Table_S2-Unnamed_15
Genes (21): CASK DNMT3A SLC29A4 SLC29A1 PSAT1 TYMS MTRR GOT2 GCH1 APOBEC3D ASRGL1 PPAT PAICS HPRT1 SLC19A1 DHFR2 MTHFR MTHFD2 MTHFD2L MTHFS ADK

Column: 41368_2024_310_MOESM2_ESM.xlsx-Table_S2-Unnamed_16
Genes (18): SLC29A2 DHODH APOBEC3F ASS1 DNMT3B ADPRM GGH MRI1 DGUOK PSPH DHFR MTHFD2L MTHFS SLC25A17 PPAT PNP SHMT1 MTHFR

Column: 41368_2024_310_MOESM2_ESM.xlsx-Table_S2-Unnamed_17
Genes (16): ADSL SLC25A23 SHMT2 SLC44A4 MTHFR MTR DLG1 DTYMK APOBEC3G DNMT3L ATF4 PRPS1 MTHFS GART MTHFD1 MTAP

Column: 41368_2024_310_MOESM2_ESM.xlsx-Table_S2-Unnamed_18
Genes (15): MTRR ENOPH1 DLG2 SHMT1 APOBEC3H MTHFD1L MTHFD1 MTHFS ADSS1 DUT SEPHS1 GCAT BHMT SLC25A24 SLC19A1

Column: 41368_2024_310_MOESM2_ESM.xlsx-Table_S2-Unnamed_19
Genes (16): PIPOX GOT1 EFL1 SHMT1 BHMT2 SEPHS2 SMS MTHFD2L MTHFD2 SLC25A25 ADSS2 MTOR SLC25A32 SHMT2 CAD GCLC

Column: 41368_2024_310_MOESM2_ESM.xlsx-Table_S2-Unnamed_20
Genes (16): SHMT1 SERINC3 SHMT2 TYMS TTR SLC25A31 CDA CRYM MTHFR ENPP4 MTHFD2L NME1 GCLM GOT2 SLC46A1 AK1

Column: 41368_2024_310_MOESM2_ESM.xlsx-Table_S2-Unnamed_21
Genes (14): NME2 SHMT2 SERINC5 ENTPD4 IL4I1 AK2 URAD CDADC1 MTHFR SLC25A4 SLC19A1 MTR GCSH DDO

Column: 41368_2024_310_MOESM2_ESM.xlsx-Table_S2-Unnamed_22
Genes (13): SLC25A41 MTHFS TYMS SHMT1 SLC25A32 AK4 LDHA CMPK1 MTRR XDH DLD ENTPD7 GGT1

Column: 41368_2024_310_MOESM2_ESM.xlsx-Table_S2-Unnamed_23
Genes (12): GLDC LDHAL6A NME3 DLST PLOD2 GIMAP7 AK5 SHMT2 SLC25A42 CMPK2 SLC46A1 MTRR

Column: 41368_2024_310_MOESM2_ESM.xlsx-Table_S2-Unnamed_24
Genes (11): PIPOX GMPR2 PLOD3 LDHAL6B AK7 ENOPH1 GLYAT NME4 SRR CPS1 SLC25A5

Column: 41368_2024_310_MOESM2_ESM.xlsx-Table_S2-Unnamed_25
Genes (9): SHMT1 MPST GCAT LDHB CTPS1 SLC25A6 NME5 ALLC GMPS

Column: 41368_2024_310_MOESM2_ESM.xlsx-Table_S2-Unnamed_26
Genes (9): SLC33A1 NME6 LDHC AMPD1 GCDH GNAI3 CTPS2 MTHFD1 SHMT2

Column: 41368_2024_310_MOESM2_ESM.xlsx-Table_S2-Unnamed_27
Genes (8): PHGDH AMPD2 SLC35B2 NME7 DCK MAT1A GNMT SLC19A1

Column: 41368_2024_310_MOESM2_ESM.xlsx-Table_S2-Unnamed_28
Genes (9): SLC25A32 MAT2A DCTD AMPD3 SLC35B3 GOT1 NME9 GTPBP1 PSAT1

Column: 41368_2024_310_MOESM2_ESM.xlsx-Table_S2-Unnamed_29
Genes (8): DCTPP1 APRT GOT1L1 SLC46A1 PRPS1 MAT2B GUK1 PSPH

Column: 41368_2024_310_MOESM2_ESM.xlsx-Table_S2-Unnamed_30
Genes (7): DHFR2 GOT2 ATIC TYMS PUDP MPST HPRT1

Column: 41368_2024_310_MOESM2_ESM.xlsx-Table_S2-Unnamed_31
Genes (7): CANT1 TBPL1 HYKK RIDA IMPDH1 MTAP DHODH

Column: 41368_2024_310_MOESM2_ESM.xlsx-Table_S2-Unnamed_32
Genes (7): IMPDH2 MTR DPYD TK1 SARS1 DCK MAT1A

Column: 41368_2024_310_MOESM2_ESM.xlsx-Table_S2-Unnamed_33
Genes (6): TK2 DGUOK MRI1 DPYS SDS LRGUK

Column: 41368_2024_310_MOESM2_ESM.xlsx-Table_S2-Unnamed_34
Genes (7): SMS TPK1 DTYMK MSRA LRRK2 SDSL ENPP1

Column: 41368_2024_310_MOESM2_ESM.xlsx-Table_S2-Unnamed_35
Genes (7): TYMP ENPP3 SRM MACROD1 SEPHS1 DUT MTAP

Column: 41368_2024_310_MOESM2_ESM.xlsx-Table_S2-Unnamed_36
Genes (7): TYMS MACROD2 ENTPD1 SEPHS2 TAT ENPP3 MTHFD1

Column: 41368_2024_310_MOESM2_ESM.xlsx-Table_S2-Unnamed_37
Genes (7): MTHFD2L UCK1 TRDMT1 MAGI3 ENTPD4 SEPSECS ENTPD2

Column: 41368_2024_310_MOESM2_ESM.xlsx-Table_S2-Unnamed_38
Genes (6): UCK2 SERINC3 ENTPD3 MFN1 ENTPD7 MTHFR

Column: 41368_2024_310_MOESM2_ESM.xlsx-Table_S2-Unnamed_39
Genes (6): ENTPD4 ERH UCKL1 MPP1 MTR SERINC5

Column: 41368_2024_310_MOESM2_ESM.xlsx-Table_S2-Unnamed_40
Genes (6): SHMT1 MAPK1 ENTPD5 MTAP MTRR UMPS

Column: 41368_2024_310_MOESM2_ESM.xlsx-Table_S2-Unnamed_41
Genes (6): UPP1 NME1 SHMT2 MBD4 NIT2 ENTPD6

Column: 41368_2024_310_MOESM2_ESM.xlsx-Table_S2-Unnamed_42
Genes (6): ENTPD8 MTOR UPP2 SLC7A11 NME2 OGDH

Column: 41368_2024_310_MOESM2_ESM.xlsx-Table_S2-Unnamed_43
Genes (5): PHGDH UPRT NEIL1 FHIT SRR

Column: 41368_2024_310_MOESM2_ESM.xlsx-Table_S2-Unnamed_45
Genes (5): NME4 NME1 GDA PIPOX THNSL2

Column: 41368_2024_310_MOESM2_ESM.xlsx-Table_S2-Unnamed_46
Genes (5): GMPR PLOD2 NME5 TST NME2

Column: 41368_2024_310_MOESM2_ESM.xlsx-Table_S3-Table_S3_The_52_DGEs_of_SGOC
Genes (68): LDHA CTPS1 PNP PRIM1 UCK1 AK7 PKM SRM SPR AK1 UCK2 ABCC5 POLR2D CDA UMPS POLR2H SLC25A17 MTHFS POLD2 POLR2K GMPR2 UNG PRPS1 PDE4C FPGS PLOD3 MTAP MAPK1 AK4 MTHFD1 DHFR UPP1 GART ENPP4 SLC44A4 ATF4 CRYM MACROD1 TBPL1 IMPDH1 POLR2J3 ADA ALDH1L1 ERH PLOD2 DUT POLR2G MBD4 NME5 RRM2 PSAT1 NME2 KDM1A SLC25A5 APOBEC3A TYMP POLE4 GOT1 AK2 DCK NME1 HPRT1 DLST PHGDH TYMS GCDH GGH RAN
